Paper: PMC10338629
Source: Rummagene, which extracts columns of genes from supplementary tables. Genes are given as human symbols even where the study used another organism, and not in the table's order.

Column: 41419_2023_5855_MOESM1_ESM.docx-1-Mus_Musculus_Node
Caption: used to perform mRNA isolation with the InviTrap®Spin Universal RNA Mini Kit from Stratec (**1**)  Supp Materials Cleaned
Genes (55): ADRA1D, ARAP2, BAG4, BCL3, BMX, CDC14A, CDC25B, CDC42, CDHR2, CDK5, CHUK, CLCN6, COPS6, CYLD, DAXX, DLGAP1, DMD, DYNLL1, EGFR, EPS15, FOS, GTF2IRD1, HDAC3, HMGCR, HTATIP2, IKBKB, INSIG1, JUN, KAT5, KIF20A, LUZP4, MAST2, N4BP2, NCK1, NCK2, PAK1, PGRMC1, PKP1, PRKCD, RAPGEF4, RASGRP3, RHOBTB1, RXRA, SNTB1, SPOPL, SPTBN2, SREBF2, SRRT, STX1A, TNFRSF1A, TSLIG3A, UBE2I, UGDH, UNC13B, ZMYM3

Column: 41419_2023_5855_MOESM1_ESM.docx-1-Homo_Sapiens_Ortholog
Caption: used to perform mRNA isolation with the InviTrap®Spin Universal RNA Mini Kit from Stratec (**1**)  Supp Materials Cleaned
Genes (60): ADRA1D, AHSA1, ARAP2, BAG4, BCL3, BMX, CDC14A, CDC25B, CDC42, CDHR2, CDK5, CHUK, CLCN6, COPS6, CYLD, DAXX, DLGAP1, DMD, DYNLL1, EGFR, EPS15, FASN, FOS, GTF2IRD1, HDAC3, HMGCR, HSP90AA1, HTATIP2, IKBKB, ILK, INSIG1, JUN, KAT5, KIF20A, LUZP4, MAST2, N4BP2, NCK1, NCK2, PAK1, PGRMC1, PKP1, PRKCD, PRUNE1, RAPGEF4, RASGRP3, RHOBTB1, RXRA, SNTB1, SPOPL, SPTBN2, SREBF2, SRRT, STX1A, TNFRSF1A, TSLIG3A, UBE2I, UGDH, UNC13B, ZMYM3
